Paper: PMC3579892 (part 2 of 5)
Gene lists read by software from the paper's tables and supplementary files (Rummagene). Names were converted to human gene symbols, whatever the organism studied; row order is not kept.

Column: pone.0056823.s008.xlsx-Basal_High_vs_Others-Gene
Genes (2104): SLC6A5, OR51T1, CFAP157, MEF2D, FMNL2, COMMD1, AGTRAP, FGD6, ABCB8, RTCA, LCE2C, EHD4, IL22RA1, KDM2A, KLHL18, KLHL36, STK3, BRPF3, ULBP3, TDG, ANLN, SLCO4A1, SLC39A6, DUSP18, CXADR, FAM241A, HTR7, TP53AIP1, CARNMT1, CDCP1, TJP2, WHR1, MIDEAS, ETS1, ATP5IF1, PIM1, HPSE, VPS4B, DUOX1, THBD, PGLYRP4, PAQR7, XPO4, DNAJC24, FRYL, CCDC120, BTBD10, WAPL, OLFML2A, H2AC15, CSNK2B, H2BC21, NKIRAS2, TCEAL9, TRIM29, MACF1, MTM1, EIF3I, GSPT1, CIAPIN1, LIPG, PDGFC, PAQR6, DDX3X, DNAJC8, CLTB, CKAP2, ZFYVE9, IFIH1, OSTM1, OR2G2, RHBDL2, CLIC3, LRP11, NAF1, CHUK, C1orf116, PSMA2, LETM2, PXDC1, SGPP1, PLA2G12A, PTPN3, ARF6, FOXI1, CDCA4, CAPZA2, SLC38A2, TUBGCP2, MCTS1, OGDH, RIN2, TMEM87B, DUS2, TRIM14, RDH12, FEM1B, NDC1, LAMP1, ARRDC1, WFDC8, SOX15, PSMA5, TNS4, RPE, HYAL4, ZNF121, STK32C, FAM199X, AFAP1L2, FABP4, YWHAZ, KCNK4, CAPNS2, MFAP5, ARHGAP32, SPTLC2, CD44, SWAP70, CDKN2B, WARS1, SP110, CCT8, MYO18A, AP5Z1, SPRR1A, RPL34, FASTKD4, TRIM21, TMSB10, KCTD10, FCMR, POLR3G, RLIM, ABCA12, IFI6, PITPNA, ALS2CL, ARFGEF2, CDS1, UNC13A, DFFA, VAMP3, PPP4R4, JAG2, SLC28A3, BIRC2, ORMDL2, MNMIP1, KIF16B, TMEM185A, MFAP3, SERBP1, DHX15, WDR44, VIPR1, TTC1, MISP, DCUN1D5, DSTN, FNDC11, NOL6, CLPS, FASTKD3, EXPH5, CHMP1A, BMP2K, RAB18, CYRIB, ADAP2, UBE2NL, CAB39, FOXD1, ARG2, AJAP1, UEVLD, CLIC4, FAHD1, DDX31, VAMP7, FNIP2, ZNRD2, GAB1, ICMT, UBLCP1, CSNK1G3, IRS1, CWH43, SMIM12, HMGCR, PCMT1, C1orf50, OLFM2, CYB5D1, DYNLL1, BAIAP2L2, CAND1, TAAR2, RFTN1, MAPKAPK3, LRRFIP1, HSPH1, CHST11, SEC22A, CRABP2, TREM2, B3GLCT, PSMA7, LYAR, SHISAL1, HSPA12A, GPN2, AP3S1, SLC22A15, TFG, NAPRT, HYCC1, CHLSN, NPEPPS, RC3H2, RNF152, MPL, PAQR4, BMP2, CLMP, UBASH3B, EVI5L, FBXO22, DHRS7, RAB27A, MLX, PREP, LIPK, CD207, ERG, LYST, VEZT, SLC22A7, USP40, EXOSC3, SLC19A2, CCL24, NUTF2, B4GALT1, MIDN, MAP7D1, OR5M11, LRRC59, MRGPRX3, PITPNM3, KDM7A, PDCD11, SHB, TSPAN14, RAB7A, CDK6, VCPIP1, ANKRD13A, AP2A1, TIMM8A, UBE2H, BUB3, PPM1F, RND3, SLC35D1, SMTN, TUBB2A, RSAD2, CYB5R1, GJA1, RSL1D1, AKR1B10, NANOS1, TOR1AIP2, TMEM185B, EBNA1BP2, RTN4, MAP2K1, PRELID3B, PPP2R2D, MYO3B, SLC30A4, FLRT3, GPR39, ETV3, ADIPOR1, TSLIG3A, SUN3, ZNF296, MYOM3, SPINK6, YARS1, SPPL3, BICD2, ADAT2, ABCE1, EIF3B, DHRS9, UBE2L6, WDR46, AASDHPPT, CNOT6, PSG1, EHBP1L1, SLITRK1, TMEM54, AMD1, TPRG1L, RALBP1, SEMA4A, PTGES, DAAM1, PLAA, SC5D, EXOC2, PFKFB2, STX17, DISP2, H3C14, MYCBP, STEAP4, DEFB4A, BPGM, PPP1R14C, DSE, EIF3E, IL20, SLX9, ANXA8L1, EGFR, PUM3, CXorf38, LANCL2, XAF1, TOM1L2, H3C13, F2RL1, EIF3M, KLK4, ATG12, ARTN, BCL2L1, NTN1, PCDH7, SLC6A14, TDP1, JMJD1C, CDH3, LCE1A, EI24, MDFI, LZIC, H2AC1, SAR1A, CHCHD2, CDH1, RUNDC3A, KLF6, PROP1, ISG20L2, TMEM52B, CSTA, ARMC1, S100A12, CDK12, NIP7, ARC, LCE3A, GFOD1, USP25, ELOA, SDR16C5, TPMT, HMGCS1, LACC1, HM13, SEMA3C, TYMP, TEAD1, PROSER2, PLEKHB2, TRIM6-TRIM34, VCF1, RCOR1, NCDN, STAM2, GPRIN2, ZBTB43, BMS1, PSORS1C1, PPA2, BNC1, LCE3C, SERPINB2, GOLGA2, SERINC3, ELOVL7, LYSMD4, PTDSS2, ITGA3, IL24, KLHL17, ID1, AQP6, PNPLA5, YAP1, AQP8, RAB1B, GPR151, KANK4, CYTH3, LTB4R, CD209, GSDMC, EBP, VANGL1, FURIN, ABITRAM, KPNA6, MAP3K9, SLMAP, MTFR1, ACOT9, PTK7, CYP3A43, MAPK9, LCE2B, OTUB1, SLC22A13, ZNF283, PPP2R5B, PTPN14, MED31, MOB3B, IFI44, SPTLC3, PRSS8, PLEKHG5, AHCYL2, SLC31A2, CDK5R1, NAA30, DUSP14, BCL2L10, OR1K1, GMEB1, NPC1, TM4SF5, IWS1, EPB41L4B, ELOC, MYO1E, OAS3, NRIP1, OR5AS1, GLRX2, ZHX3, MAPK6, EIF4A1, MAL2, SLC47A2, CDK5R2, SLC44A5, NTMT1, NUS1, SNRK, NT5E, KDM1B, HIKESHI, IGFL2, HIP1R, C21orf91, KLK11, RASSF3, YIPF5, INPP4B, GJB2, WDR4, EREG, SFT2D2, RAB27B, TMEM123, MOCOS, PAFAH1B1, KRT73, CTSV, ARPC2, AQR, ERCC6, HERPUD2, DEFB103B, INTS6, BSG, MT1B, ABCG4, EPSTI1, ZNF410, ZNF432, PNP, RDH11, ALOX12B, SLIRP, PGAM5, RHEX, SLC26A5, UTP4, WDFY2, TENT5B, PDXK, CLIP1, AGRN, GRAMD2A, OR2AG1, ETHE1, SCD, CARD18, CGAS, MEF2A, COPS2, KIF5B, MPP7, ELK3, SPAG9, CPTP, IGFN1, AFDN, USP53, BRAP, FBXO6, IFNGR1, PHLDA1, MMP3, CBX3, PCYOX1, UBE3C, PHAX, SLC31A1, ZNF416, CALM3, NOD2, ARFIP2, NOCT, SDHAF2, MRPL32, STRN, LARP1, ENO1, NT5C3A, BATF2, KLK13, GRN, GNA12, AFF4, TENT5A, SLC75A1, ACTL9, GNAI3, GTF2F2, CERS4, ZNF143, DIAPH1, MT1M, VAPB, FEM1C, VDAC1, NCF2, NOL4L, KLK10, NLGN4X, TMEM45B, CAV1, FAM76A, PRKAR1B, FBLIM1, DLL1, SIRPA, NMNAT1, PALMD, KDF1, NSG1, VCPKMT, MPST, CASP4, PLEKHM2, CD276, AMOTL1, OGFR, EPAS1, ISY1, BBOX1, ALOXE3, RRAS2, GLO1, ENDOU, CD24, EXOC5, MYOF, XRCC3, REXO2, EPS8L2, SCYL1, SURF2, IGSF3, CEBPG, CSNK1A1, RAB31, AIG1, ACTN1, LRRC28, SLC7A5, TPBG, TAS2R31, ASPRV1, EIF2S2, RAB3D, MED6, SLC29A2, CYB5R4, ITPR3, TMEM45A, OR1L3, BCAP29, FRRS1, KIAA0513, ESRP2, H2AC6, MAPK1IP1L, ZNF562, VPS26A, RNF39, G3BP1, UBE2R2, CD47, BCL2L2, RPP30, UBE2Q2, NOL9, WDR41, IPO7, H2AC14, GUCA1B, ACE2, RAB35, HERC6, TFAP2A, RBM7, NABP1, POLR3B, LRRC42, SKA2, ECD, SLC67A2, TRPV3, TARS1, S100A7, ILRUN, YKT6, CACUL1, RPL35, CFAP251, TUBB3, SLC6A9, OR51B6, NAA11, SAMD9, HOMER3, SBDS, SPOPL, WDR36, GM2A, FAM204A, MEMO1, S100A7A, LYPLA2, GML, H3C2, PNLIPRP3, DDX28, SEMA4B, SCO1, TUBA3D, PLRG1, SARDH, TMEM40, C4orf36, TDP2, YOD1, OR5B3, IFI44L, MMP28, SDC4, RABL3, RPL4, CCT6A, MAP3K20, GORASP2, SERINC2, PSMB7, ODF2L, NRBF2, KLF3, MYH10, BZW1, FSIP1, FHOD1, CA2, TRIM41, ALDH4A1, HES2, CLIC1, APOBEC3A, SHFL, TFAP2E, TFDP1, NAB1, PPP2R2C, ATG16L1, GNPNAT1, PPIF, CMTR2, SLC43A3, RARS1, CD2AP, RB1, SPTY2D1, RREB1, METTL5, CDKN1A, GPR37L1, CXCL11, GSK3B, NCOA3, POU3F4, TRIP12, RTN4RL1, ZCCHC17, TUBA8, DSC1, AMPD3, FBXW2, OPN4, GJD2, MRPS10, UBE2W, OR14A16, ACER3, IL36R, WDR47, ARL8B, GHITM, APP, RAMAC, PITHD1, TRAPPC6B, SZRD1, GATB, RPS13, ATP11A, SGPP2, SPIN4, ADAMTSL4, ETS2, NXN, UBE2K, SUGT1, RIPK3, SLC6A2, FBXW7, LGALS8, CCNP, SLC12A6, ATAD3A, MARK2, KRT17, NXPH4, NSMCE4A, MCTP2, SCAMP4, ST14, PRKAG1, STRIP1, UPK2, TTC39B, CXCL16, TUBB6, FAM89A, KDM5B, ASB7, H2AC16, YIF1B, CDSN, RHOB, CD82, TNFRSF12A, NEMP2, CHCHD1, PPP1R14B, MMP12, SLC36A3, COG3, DNAH3, MED21, DNAJB6, RELL2, KLF10, STX7, MAPKBP1, C1orf74, FOLR3, RSL24D1, PLAAT2, KCNC4, PTPN2, NOP16, EIF1AD, EIF4G2, VPS13A, AQP10, PTBP3, WDTC1, FHL2, OGFOD1, MED8, DGAT2, LRRC8E, LYPLA1, GNB1, TIMM17A, CDK9, NRG1, MED15, TMEM184A, RAB21, LDLRAP1, VTI1A, CCM2, PGAM1, HYAL1, SLC60A2, ASCC1, PSMC6, LDLR, COPS5, MIIP, CAMSAP2, MPLKIP, SRSF5, SUCLA2, SLC71A2, HOMER1, OVOL1, PMS2, AMMECR1L, CRYBA2, ACE, PSMD12, TAB3, FGF11, TXNL4B, SBK2, PEDS1-UBE2V1, SDS, PARP9, IL36RN, OAS1, CD274, RNMT, HSPA4L, DUSP6, CAMK2N1, DPYD, PRNP, PEX3, SDR42E1, STX3, FBXL2, TEAD3, SH2D5, MCC, DRAP1, EIF5A, ATP2B3, ZCCHC9, GDPD3, TMBIM1, ATMIN, GLRX3, H3C4, CDK5RAP1, PRSS23, IFITM3, LIMK2, CNOT9, SLC16A1, CARMIL1, CAPN1, CHORDC1, AQP3, BACH1, GJB3, PTBP1, HERC4, UTP15, RALA, CYP39A1, WNK1, GID4, B4GALT2, OR4K1, BMPR1B, TSPAN17, AVEN, CITED4, GBP3, VDR, OVOL2, SIK3, PTP4A1, MREG, VGLL1, CHMP4C, SLC30A1, MRPS5, SLC9A4, EVPL, PEF1, RPF2, IRF7, NDFIP2, SIK1, GRHL3, GTF2H1, KYNU, MCUB, MTDH, JMY, SPTSSA, SEC23IP, SERAC1, VPS36, TGFA, ERLIN1, CENPP, PYGL, SIRT3, AGPS, NOL7, SREK1IP1, STMN4, PPP2CA, OR6Q1, NCK2, PATJ, ZNF385A, KRT85, SRPK2, DRICH1, EAF1, PPBP, SYAP1, HOPX, ELAVL2, MAGT1, ADRB2, SPRR2E, USP31, SPRR2D, RAD23B, FKBP9, GRHL1, GSKIP, EIF3A, AKIRIN1, APLN, VPS29, NUP98, HSPA2, HES5, DNAAF5, MRGPRX1, LMTK3, SLC22A3, NCS1, PINK1, CYB5B, CLCA2, RBMS1, NAV3, SACK1B, NETO2, CYP26B1, KLC1, GALNT6, SQLE, ARAP2, RBM18, ZNF706, ZFYVE26, AKTIP, UBR2, YWHAB, ZRANB1, TARS3, S100A2, ADTRP, ATP6V1E1, UCHL3, ATOSB, LRRC57, ATP6V1G1, GRM4, ATL3, ZNF326, PTS, KRT9, AIM2, CAV2, FKBP5, ZNFX1, UBA6, PFN1, SMCR8, ZFP91, DLGAP4, KCNJ15, SMPDL3A, RUFY2, FAM43A, STAT1, GOLGA5, MYBPHL, KRT10, NDFIP1, DHRS1, MRPS15, FLII, GRPEL1, WASL, TNK1, MMP10, DCTN5, OR2W3, PXDNL, TRIML2, DTX3L, LUZP1, LGALSL, VCL, OXSR1, POLR2L, PAK6, NRBP2, PICALM, LDLRAD3, HUS1, PLA2G4E, NSDHL, KLK9, TAOK2, SPIN1, SEC24B, TRIM5, MAS1L, GRPEL2, EIF4G3, PCYT1A, MARK4, BRCC3, RNF141, CALM1, CDC20, LCE1F, DHH, KIR2DS4, DCBLD1, IGFL1, TUBAL3, PPP4R1, CLCN1, NEK7, REEP3, MRPS18C, XDH, GART, PIGL, NECTIN1, LSM12, TUSC1, TRIM6, ELP4, SLC66A2, ADAMTSL5, PTGS1, LYPD5, ZNF598, NLRP1, AIF1L, MED27, TIPIN, CARD6, CASP1, TM9SF4, AGFG1, MAPK14, MRPL19, MPZL1, PARP12, FJX1, SERPINB7, NIN, POLR3A, MORF4L2, ABI1, UBE2E2, HTR1B, MMP1, NCBP1, PROM2, RAB3GAP1, KCNK6, MTG2, TSR3, SLC6A11, SYNE2, CCDC86, NFASC, DCUN1D3, RIMKLB, CDA, NSUN2, HARS1, NDE1, RABGGTA, AJUBA, UBTD2, PTPRE, TMEM250, HCFC2, SOWAHC, STX10, CSNK1A1L, CAPRIN1, PKP3, TANK, DLAT, RAB33B, LHX1, PLPPR5, UBE2F, ATP6V1D, EME1, ACTN3, EFNB2, UPP1, DAPP1, KLK7, NOLC1, SMNDC1, RPS6KA4, LCE3E, SDK2, UAP1, MT1X, AP1S3, HRAS, ANXA8, GALNT10, PSEN1, LCE3B, PNPLA1, NUMB, SAMD4B, PVR, CTSD, E2F4, CNOT12, GGH, SNAI2, POU3F1, FLG2, PPP2R3A, CD36, NAP1L4, GSDMA, STAT2, CNTF, OPRPN, FTSJ1, HCAR1, PANK3, CNDP2, FRMD8, MPHOSPH6, LIPN, SLC25A22, SLK, IFIT3, TFAP2C, BTF3L4, ST3GAL6, TMC7, NAA10, FRMD4B, DYNC1I2, CHST2, WWC1, NSA2, SERPINB8, MRPL2, CRIM1, VDAC2, RAET1E, MEAK7, HSD17B12, ANKEF1, GPR87, GTF2H3, CDC42, ATXN3, SIM1, C11orf58, GJD3, PERP, OR10R2, FGFBP1, HCCS, DLX2, BOK, IL12RB2, PLS3, PHRF1, HAUS2, HK2, PI4K2A, RBBP5, ETFA, PGAP2, RBFOX2, ATP10D, GIPC1, MOCS3, SPECC1, MYO5A, PLEKHF1, DUSP11, PYY, DNAJA2, ZNF710, MVK, KLHL7, SAMD8, YTHDC2, TCHP, CNOT1, RPL36AL, TAF1D, XCR1, NAA35, LIN7C, OSMR, MRPL13, GRK4, KRTAP8-1, PRRG2, PCGF3, KRT23, SNX19, ITPRID2, ERP44, SERTAD2, PALS1, LIMA1, ZPR1, UBQLN1, ANXA2, POLH, IRF6, MED20, SLC16A13, PLSCR3, DSC2, PANX1, WNT7A, NUAK2, ADGRF4, FOXD3, FOXN2, URGCP, STXBP5, HAS3, SET, TMCC1, PAQR5, TIMM10B, DOK4, ARFRP1, GAPVD1, SPIRE1, PLCB3, NDUFAF2, PRDM1, FEZ1, SYNCRIP, PPIL1, TMEM102, DSC3, TTC39A, TOLLIP, MUL1, ZFAND3, DSP, GBP1, PGM3, SACK1F, H2AC12, SLC9A1, CAMK2D, SLPI, BDKRB1, TIMM22, BDKRB2, ISG15, SLC10A6, ITGA6, PIK3C2A, GFUS, UCHL5, PSMA1, TXNRD3, TENT4B, ZNF365, EPGN, MT1E, INHBA, TRIP4, BAG5, DLX5, PML, ARL4D, IDI1, TMEM86A, UBQLN2, BRMS1, MAFB, PSMA4, TXNDC17, MSRB1, PPARD, CEACAM19, SLC6A15, OR2G3, CLPX, TBX18, ZNRF2, FABP5, SFN, UBE2D3, CYLD, S1PR2, IER5, SLC33A2, KRT79, C1orf210, IMPDH1, GLMN, ALAS1, FRS2, YWHAE, CTSC, KIFC3, TSPAN5, MYO1B, KIR2DL3, DNAJC5, GINM1, HOXD11, CLCC1, EVI5, CCDC186, SEC63, MYO10, ABLIM1, WASHC4, GFOD2, LCE2A, C7orf25, GALNT18, NIPA2, ENDOD1, CMIP, PRDX5, PKM, MAF, CEBPE, KLK8, INVS, SFXN3, KIF17, FSTL3, TBC1D23, AIMP2, TUBA3C, MALL, SPATA31E1, RNH1, IL13RA1, TUT7, PRMT8, SBNO2, STPG1, SERPINB3, EDC3, OR2B3, GPSM2, VEGFC, PPP1R13L, HRH2, LARP4, LYPD3, XG, RPTN, CRYBG2, SLC66A1, CD59, RBSN, FLNB, MFN2, PTHLH, MRPS16, PRDM4, OAS2, BMAL1, CHMP5, MRPL49, MAPK1, SKP2, HS3ST3A1, KRABD5, OTULIN, CYFIP1, EHD2, CCNK, KPNA3, RER1, MRRF, PDZK1IP1, S100A16, ZFPL1, PURB, TUBA4A, RIGI, HOOK1, MUSK, HIGD1A, SLC22A23, RAB1A, TAF9, OR4D6, ERCC8, SERPINB13, BPIFC, CD109, KDELR2, SLC39A2, PKP2, LGALS7B, EIF2B2, CAPZA1, WNT7B, NCKAP5, HDAC3, LRRC8C, GNAI1, SMIM3, NTSR1, HSPA8, PDLIM1, ARHGEF4, PLD2, TANC2, C19orf33, EFNA3, PKP1, KCTD5, NFAT5, FBXL6, LPCAT2, DSG3, OSBPL10, OCIAD2, ITSN1, HPS6, CCNL2, ZC3H14, ZYX, ARL4A, PPIAL4C, DHX32, GLI3, MSN, MRPS6, LAD1, THUMPD3, ARRDC4, ERO1A, STARD10, RAB2A, SLC5A10, RAB38, KANK1, LPAR6, FOSL1, SFTPD, SPRYD7, LYPD1, HPS1, RNF11, ABTB3, STX6, FSCN1, KLK6, SIRAL1, BLZF1, TTC4, C1GALT1, PCSK6, TOR1A, STARD4, FUNDC1, CMKLR2, EEA1, STKLD1, NAPG, MINK1, PDPN, ATP6V0D1, POMP, SRP72, EXT2, LRR1, S100A8, ENTPD7, PI4K2B, ELMO3, RNF111, MBNL2, PPT2, FBXL18, TMED7, CAP1, PDZD2, USP32, MCTP1, FAM174A, SPINK7, ABCC11, IL36G, PLK2, EPHB3, TGFBR1, SLC35D3, GRAMD2B, RANGAP1, B3GNT4, TMED7-TICAM2, MT2A, EXOC3, L3HYPDH, SLC25A30, GJB4, TM4SF19, CSNK1G1, HRH1, ARHGAP1, PIP5KL1, ZNF557, SEC14L2, CTR9, KCTD9, SRP19, ALKBH3, MFSD8, ABHD16B, COBLL1, MAPK7, DLK2, RLIG1, CHRNA6, PUM1, SLITRK6, GATC, ZW10, PPP2R5E, HSPA4, SLC35F2, PSKH1, TFDP3, VGLL2, MTAP, RIN1, FBXO45, CRK, SIN3B, SLC24A3, SPRR4, TSN, SESN2, SDHC, MACO1, COMMD9, TRAF3IP2, LRRC8A, PLEKHF2, RFX1, IL17RE, LACTB, VTA1, USP43, CARD10, SORD, UBE2D1, UTP11, WNT10A, RCAN3, SLC25A32, ENAH, S100A3, USB1, ARMH3, NEFL, RBM41, STRIP2, LYNX1, ARL14, METTL8, LINS1, DNMT3B, CES4A, ACTR1A, SH2D4B, DUSP7, MRTO4, NPM3, EXOC8, RAC1, SCEL, SUB1, RASSF7, NMI, COMMD8, ANKS1A, IRX4, ATOX1, PDP1, SAR1B, ACTR10, FAM186B, TOR4A, SCYL2, CAVIN1, CTNNA2, S100P, CABP2, RHO, CTTNBP2NL, MINDY2, ATG9B, CMAS, SACK1H, ANKRD22, BAIAP2, ULBP2, RAB6A, TMEM69, TH, OR6P1, RDH13, GPR62, NXNL1, CCDC93, FLRT2, ZMYND19, SACK1C, SSH3, PLA2G2F, PSTPIP2, MYC, NMT2, PSMD13, FAM180A, INSL5, HOXA1, RAB11A, RABGEF1, DRP2, AGPAT4, GAR1, POLD2, PYDC1, HNRNPF, MAP4, S100A10, MTHFD1L, AVPI1, EFHD2, COX10, PWP1, UGCG, KCTD15, SMU1, PLA2G4F, SLC25A39, PSG4, CNGB1, C6orf141, APOOL, CTNNBIP1, MAP2K4, HSD17B1, TUBA1C, DDA1, TMEM167A, EZR, MRPL50, GTF2B, HELZ2, IFNLR1, GNG12, SPAG1, SLC27A4, ZNHIT2, KCNK10, TMOD3, RGS20, KLF7, MOSPD1, POLE4, GTPBP2, IGFBP3, ENKUR, MED10, TMEM154, NEFM, RAB8B, ALDH3B2, MICALL1, DDX60, IL1A, PSD, LCOR, ATAD3B, DDX21, PMPCA, ELOVL4, NUDT15, ELOVL1, GSTCD, BAK1, KRT2, TIPARP, ACOT7, RDH16, STYX, COA7, ATP6V1H, MXD1, CLIP4, ERC1, PTK6, ARPC5L, MEFV, IL38, CENPT, KRT72, CCDC43, BASP1, CA12, USP2, CRCT1, ZNF165, LPAR5, SERPINB5, TES, COPB1, PDLIM5, KDSR, KLHDC10, OR5T1, IFIT1, TBC1D2, UBE2D2, SEMA3F, SNIP1, CST11, CHEK1, FBXO2, MPZL2, GNA15, RRP8, AP3B1, RAB11FIP5, MAP2, MAPK3, MBOAT2, SLC35F6, ITM2B, IGFBP6, INS, ADM, APCDD1, BTRC, RNF149, PAX7, FAM131B, DDX60L, MTCH2, IL36B, FFAR2, TMEM165, UBE2V2, IL20RB, TIAL1, CEBPB, DLX4, MALT1, PTPN1, VSIG10L, KRT37, KRT1, TNFRSF21, LY6G6C, WNT4, ATG13, MFSD2A, UBE2G1, CES2, TMEM9B, SH3TC2, PRRG1, ANXA1, SHC1, EIF2AK1, EXTL3, SORCS2, TBL3, ACTR2, SLC2A1, NEDD4, RAN, MRGBP, HIF1A, CDC14C, MAP4K5, OTUD1, TP63, ARF3, TMCC3, APBB2, CLP1, EFNB1, PGBD3, SOCS6, DEFB129, MS4A15, HOMER2, FST, H3C3, MET, SBF2, YWHAQ, CBLC, RXRA, KLF13, HUS1B, FXYD5, MAPK8, DHCR24, UBR5, DAB2IP, PEX7, PATL1, ELL2, VAV2, CSMD3, BCCIP, ARHGEF15, PRPS1L1, ACACA, SLC12A4, AREG, SOX7, SH3RF2, SLC16A2, PHLDA2, TSC22D2, PDLIM2, INAVA, LYPD2, HAPSTR1, NUDCD3, HERC3, WBP1, POLR2D, BLOC1S2, DDX19B, TRAPPC3, CTSL, DOCK5, OR4X2, SCAMP1, UBR1, IFNE, ASCC3, PALM2AKAP2, PHAF1, NDRG3, DDX56, SNRPA1, SNX33, RNF14, SLC25A51, ESYT3, CPEB2, AP2S1, RASGEF1B, KLK5, EPPK1, MEAF6, IL18, ZG16, RIMS3, AVL9, MAB21L3, DENR, SPRR1B, CKAP4, STRN3, RRAGC, HMOX2, HAUS7, P4HA2, ELL, NOX5, EIF2S3, TSR1, TXNDC9, S100A11, RGS12, PSMG1, TTPAL, CD151, GPRC5A, ALG14, ATG14, FOXH1, DCAF10, GPR45, SLC30A7, RBMS2, SLC7A1, RIOK2, FAM114A2, ATAD1, SERPINB4, TINAGL1, CASP5, KCTD11, TGOLN2, SNX22, RPP40, MST1R, METTL15, UNC93A, PMM2, PITPNB, ZBTB7B, COL17A1, PABIR1, AMOTL2, EPHA2, NDUFAF6, RAB22A, NAV2, RNF217, STX11, TAOK3, SLURP1, MRPL14, KARS1, FBXW10B, LTB4R2, PXMP4, GABPA, SDCBP2, DARS1, PJA1, ZSCAN20, DMKN, LAMP2, ERCC4, EIF2S1, LDHA, ZNF114, FBXO3, PSG11, TPD52L2, TAF2, PSMD9, INHBC, VCP, ZNF319, STON2, KPLCE, STARD5, ATF7IP, PBDC1, ZNF622, RANBP6, CYP27B1, RAP2B, DNAJB2, LRRC1, PYCARD, OSBPL3, H3C8, PRMT3, SPRR2F, POLDIP2, CEP57L1, CORO1C, SLC3A2, BMAL2, KRT75, IRX2, BRK1, ZDHHC5, CARS1, KRTAP9-2, TMPRSS13, DSG1, SACK1A, CDH16, STK24, HARBI1, VAMP8, SH3GL1, PTGFRN, OTOP3, ADCY7, RIC1, TRIM22, PLCD3, SH3D19, AP4E1, NDST1, SPRR2G, SOS2, NOSIP, TENM2, LSS, ZMYM1, LAMA3, ABHD17B, RHOG, MAP7, ITGB1, PIP4K2C, PSME3, DLX1, ITPR2, RAPGEF3, RNF208, OTUB2, TIGAR, EIF4E, NRAS, L1CAM, RIOK3, SLAIN2, THSD1, DHDDS, EIF5B, VPS33B, SUFU, MICAL2, C15orf40, LPAR3, AHNAK, PLCD4, TGFB1, ESRP1, SMG1, MAD1L1, AAGAB, ADK, KIF13A, GJB5, AP1M2, CCDC73, MORC3, TRIM62, SLC2A9, VNN1, GDAP2

Column: pone.0056823.s008.xlsx-Mesenchymal_Low_vs_Others-Gene
Genes (774): SGPP2, GRHL1, SH3YL1, ACOX1, SPINK5, RNF43, RAPGEFL1, PRRG2, NDUFA10, KIAA1671, KDF1, FGFR3, ITGB8, CTNND1, RAB27B, PERP, ZNF750, ELOVL7, ALS2CL, SERPINB13, DHX32, TRIM29, GSKIP, WDR47, FBXW10B, GPR87, MFAP1, PLEKHH1, DGKA, USP7, NQO1, SPRR1A, RABIF, AACS, KIF21A, SLC2A1, SLC25A5, STAP2, SERPINB3, COQ3, B3GALNT2, BAZ1A, TP63, RFFL, CEACAM1, GRTP1, COBLL1, ACAP2, MFAP3, PANK3, DHRS9, SLC52A3, SPAG17, PKP3, ALDH3A2, SOX2, LRATD1, FXYD3, ELOVL6, DIPK2A, ENTPD3, GRB7, PPP2R5A, ANXA8, LRP11, ATP5F1B, TTC17, CKMT1B, MBOAT2, CDCA4, CAPN1, ADIPOR2, FLAD1, S100A8, KICS2, PSCA, SLC25A3, EEA1, GPRC5D, TMTC3, SLC61A1, ANXA1, KLK13, AFDN, GUCA1B, KLF4, ADGRF1, PLP2, IL36RN, PCSK9, STRBP, HINT3, RMND5A, LPAR6, ARFGEF2, SLC71A2, PRDX1, VCPKMT, ABCC5, CRB3, C1orf116, HDAC1, SIPA1L2, ARHGAP32, MFSD6, DOCK9, MED6, CRCT1, EPB41L4B, ALDH3B2, SUCLG1, HSPA4, TFG, MARK1, TRIP12, FDFT1, YES1, UBE2G1, XXYLT1, ABCC1, RAB25, SAMD8, RBBP5, PLA2G12A, CELSR1, CSTA, PSMD12, RABGGTA, GTF2H3, SERPINB2, TMEM254, API5, CLOCK, NSG1, MAL, DIP2B, CEACAM6, ABITRAM, EP300, SNRPA1, SEC23IP, DLG3, FDPS, PALS1, CA12, R3HCC1L, CNOT6, ENSA, PIR, SLC25A16, EMC4, TTC39A, INO80C, SLC25A43, INTS7, LCOR, L2HGDH, HDHD3, CDK12, PLEKHM1, LSG1, HSD17B12, TMEM45B, MAB21L4, CDS1, ATP6V1G1, SDR42E1, STRN, COX10, EXOC5, DUOX1, TFDP3, CYP2C18, ESPL1, EXOC8, REPS1, KREMEN1, UBE3A, PARD3, PAPOLA, UNC13B, GRHL3, RRM1, UEVLD, POF1B, NFRKB, GOLPH3L, IL20RB, BIK, SLC39A2, CLPX, EZR, PGAP4, DSC3, MREG, ESRP1, GSTA4, PEX11A, ARIH1, TMEM54, MAP2, UCHL5, ACACA, JPT1, CEACAM5, TRAPPC8, LYPD2, ULBP2, PLA2G3, SLC44A5, NDFIP2, AQR, ADIPOR1, TET3, REV1, DNAJB1, ZDHHC13, ACP3, ZNF416, TIMM44, TJP2, ZFP91, TGM3, EIF2B5, OCLN, KLK11, SERPINB1, ADGRF4, TCHP, GID8, KIF20B, MAP7, PPA2, KCNK1, CKMT1A, FOXE1, BTRC, SLC16A9, SMC5, ATP13A4, TET2, EFS, RNPEP, DYNLL1, CXADR, PLEKHH3, RLIM, BAIAP2, ETNK2, ATG4D, MRPS18A, NIPA1, MAL2, PC, RELCH, CEP76, CYP3A5, SERPINB11, PGD, NUP50, FAHD1, ABTB3, DUSP11, NUP62CL, NIPAL2, WDFY3, CPEB2, TGM1, DSP, KRT4, GIPC1, ABHD17B, ANKEF1, SHTN1, GCNT3, SP1, KLHL13, FUT5, DDR1, TMEM14A, NUDT8, ANXA9, TUBA1C, RAET1E, RABL3, CORO2A, TRIM7, MPZL2, USP30, STXBP5, HES5, FNTB, GNA15, SFT2D2, SIAH2, RASAL1, ZDHHC5, ELL3, PRORP, EIPR1, PICK1, HYCC1, ZMYND8, GABPA, PYM1, HSD17B1, LYPD3, HMGCS1, PIP4K2C, WASF2, PITPNM3, AP1M2, SACK1F, CLDN4, CCDC51, ARF6, PPP2R2C, RAB40C, CBLC, GJB5, TTC39B, IWS1, MANSC1, ABHD17C, FPGT, GOT2, FRMD6, METAP1, SERPINB7, NCAPH, PTK6, RAB10, TMEM40, SLC12A6, CPSF6, HSPA4L, TMEM69, DLG5, RREB1, ECM1, CTAGE4, ATP10B, S100A9, ZBED8L, SCOC, LRR1, CDH16, APOOL, PIK3C2A, MARVELD3, KRT24, AKR1C1, SDR16C5, RLIG1, TXNL4B, BICD2, USP3, PRPSAP2, PLD1, GHITM, ARV1, BNIPL, SACK1H, PEX19, PKP1, TRIM16, ABLIM1, SMUG1, RAB18, DQX1, AP1AR, B3GNT5, FAM135A, UBA6, RNF141, TPRN, PCCB, HYLS1, PPP1CC, CDKN2AIP, MYO19, ACADSB, EIF4G2, FBXO45, NHLRC2, TMEM41A, LTB4R, SLC39A9, LRRC1, TAB3, KLK6, ETFA, SDC1, SSH3, NHSL1, ST6GALNAC1, SESN3, CBR1, EXPH5, COIL, AKR1B10, HOMEZ, EPHB3, SDCBP2, PITX1, FUT3, RAB5IF, CYP4F12, SAMD9, NMNAT3, CLDN7, TMPRSS13, ZNF823, BLZF1, BRAP, SERAC1, CARD14, SPRR1B, HAS3, NSDHL, UBQLN1, RAB38, DAPL1, CDH1, CRYBG2, CD24, COX15, GDPD3, SERPINB5, IDH1, SLK, AOPEP, PPP4R1, GOLGA6L9, RAC1, SPRR2E, DNAJC11, FBXO34, TMPRSS11B, NMU, PGAM1, SHMT1, FUT6, WIPF2, STK24, DMRTA1, IKBKE, LIN7C, ABCA12, DSC2, RUFY2, PTGES3, DAPP1, SPRR2D, RTF1, SYTL1, RAB11FIP1, FASN, ACE2, AP3M1, RCOR1, ZDHHC3, ODR4, PATJ, SPINT2, SPRR2F, SACK1B, EPS15L1, PRSS27, SLC10A6, NACA, SPTLC1, FRK, DLG1, RMND5B, GDAP2, TUBB4B, VDAC2, AFTPH, ORMDL2, YWHAQ, EPHA1, MAPK6, CRNN, NLRX1, ATP6V1E1, SLC48A1, SIRT7, POLR3B, ALDH9A1, TPD52, XPA, ANAPC7, ARL5B, DHCR24, INAVA, TSPAN14, RAB3D, CAPNS2, MALL, SMAGP, TACSTD2, ZNRF2, STAM2, VSNL1, RIOK3, NFE2L2, TOM1L1, CLIC3, NPEPPS, LAD1, TUBGCP4, NAA30, YOD1, PPP2R2A, EBP, PHLPP1, TXN, PSME3, SPRTN, ACTR3, EPS8L1, MRPL49, LCN2, JMJD7-PLA2G4B, ZNF706, ERLIN1, ABHD3, PTBP3, IL36G, NRF1, VTA1, TMPRSS4, ARL8B, PRSS3, RNF7, HRAS, TEX101, DBI, MYO5B, NAA20, ST14, MPP7, TMEM117, GPD2, COPS2, STK26, TUBD1, VPS4B, EMP2, FGFBP1, TMEM154, TYSND1, PSEN1, ZNF385A, STOX2, EHHADH, APOBEC3A, VPS8, PGBD5, PCYT1A, PGAP2, CNOT1, TPD52L1, S100A11, EI24, SOWAHC, EHF, LAMTOR3, RANBP9, SPINT1, LIPH, DCUN1D1, EIF4G1, CMAS, FAR1, KLK7, PPL, S100P, LCMT2, SH2D4A, TMEM87B, ELF3, SCAF4, SUV39H1, GPX2, EPGN, EVPL, MID2, IRAK4, ENDOU, CWH43, VPS33B, DENR, MAPK10, ZNF432, CLCA4, KLK10, SREBF2, GAN, HOXA5, F11R, WDFY2, CEACAM7, MYO6, USP53, PRICKLE3, ZNF561, S100A14, GMEB2, KLF5, KCTD1, ATP6V1C2, NAT1, ALOX12, C21orf91, UBE2D3, ME1, CES2, GLRX3, PGK1, CLIP1, MYNN, CGN, PDCD10, KRT79, HEATR5B, SRP72, MAGI1, TMPO, ALDH3A1, PMVK, BTBD10, SOCS6, CALML3, TFDP1, TRAF3IP2, ERBB3, SERTAD2, SLC27A4, MUC15, PPP1R13L, ATP11B, ZBTB11, KLK12, USP46, TCP11L2, EPS8L2, NCOA4, TUFT1, CCDC186, TMOD3, GAB1, SCEL, MFN1, AHNAK, LNX1, SLURP1, RHBDL2, SCNN1G, TRIM25, ABI1, OVOL1, ATP6V1D, ARHGEF16, JUP, SPRYD7, SC5D, SPTLC2, DYNLT3, NECTIN1, CCNK, KLF3, STYK1, GSTP1, SPRR3, HOMER2, ZNF219, SCYL2, FRMD4B, DENND1B, ATP1B3, DUOX2, ABCD3, ZBTB33, RHOV, AEBP2, SLC49A4, CASK, GLE1, LYSMD4, TECR, DSG3, CSTB, GBP6, SLC7A1, ASH1L, INTS6, RAB11A, BMAL2, MAOA, RPRD1A, DHRS1, ARK2N, DNAJA2, UMPS, S100A12, EPHA2, S100A2, CDH26, QSER1, TALDO1, ESRP2, SCNN1A, LPAR5, WDR20, NPAS2, CS, KMT5A, C1orf210, GSTO2, GALNT4, DGKH, PSAT1, EDC3, CLCN5, MARVELD2, CTR9, GPT2, AP1S3, SACK1C, TRAF7, PCYOX1, ATG14, S100A16, CTAGE6, ASF1A, NHSL3, BSPRY, TTC9, CD46, UBE3C, TMPRSS11F, AKR1B1, MAPK13, PPP4R3B, CERS4, ERO1A, CD9, USP6NL, NEBL, GSPT1, TUBGCP5, XPO4, SORD, CDIN1, NUAK2, RALBP1, SERPINB4, C12orf56, TKT, NHERF1, PDSS1, PTPN3, CTNNA1, ANKRD22, TTLL12, LARP4, PPP1R13B, SPPL3, NUDT15, ZUP1, CSNK1A1L, PLS1
